Paper: PMC7430126
Source: Rummagene, which extracts columns of genes from supplementary tables. Genes are given as human symbols even where the study used another organism, and not in the table's order.

Column: 12964_2020_Article_613.nxml--Gene_name
Genes (10): CDH11 DMBT1 JUN MMP1 MMP28 MMP9 SMAD2 SNAI1 VIM ZEB1
